Paper: PMC4597064
Gene lists read by software from the paper's tables and supplementary files (Rummagene). Names were converted to human gene symbols, whatever the organism studied; row order is not kept.

Column: 1471-2105-16-S13-S7.nxml--Gene; 1471-2105-16-S13-S7.nxml--Ensembl_Gene_ID
Caption: filtering criteria. The majority of TSGs in the Presentation (Table 5) and Relapse (Table **6**)  DNA methylation of TSGs in the Relapse sampleENSG00000103126ENSG00000012048ENSG00000147889ENSG00000133895ENSG00000095002ENSG00000185920ENSG00000159216ENSG00000185338
Genes (8): AXIN1 BRCA1 CDKN2A MEN1 MSH2 PTCH1 RUNX1 SOCS1

Column: 1471-2105-16-S13-S7.nxml--Ensembl_GeneID
Genes (8): AXIN1 BRCA1 CDKN2A CEBPA MEN1 MSH2 RUNX1 SOCS1
